Paper: PMC11015085
Source: Rummagene, which extracts columns of genes from supplementary tables. Genes are given as human symbols even where the study used another organism, and not in the table's order.

Column: PSP4-13-524-s001.docx-4-Unnamed_0
Genes (8): AOX1, CYP2A6, CYP2B6, CYP2C8, CYP2C9, CYP2D6, CYP2E1, UGT1A1

Column: PSP4-13-524-s001.docx-5-ISOFORM
Genes (8): AOX1, CYP2A6, CYP2B6, CYP2C19, CYP2C9, CYP2D6, CYP2E1, UGT1A1
